Source: Rummagene, which extracts columns of genes from supplementary tables. Genes are given as human symbols even where the study used another organism, and not in the table's order.

Genes (239): ACRBP, ACTL8, ADAM2, ADAM29, AKAP3, AKAP4, ANKRD45, ARMC3, ARX, ATAD2, BAGE, BAGE3, BAGE4, BAGE5, BLTP2, BRDT, CABYR, CAGE1, CALR3, CBLL2, CCDC110, CCDC33, CCDC62, CCDC83, CCNA1, CEP290, CEP55, CIMAP1A, CNOT9, COX6B2, CPXCR1, CRISP2, CSAG1, CSAG2, CT45A1, CT45A2, CT45A3, CT45A5, CT45A6, CT47A1, CT47A10, CT47A11, CT47A2, CT47A3, CT47A4, CT47A5, CT47A6, CT47A7, CT47A8, CT47A9, CT47B1, CT55, CT83, CTAG1A, CTAG1B, CTAG2, CTAGE1, CTCFL, CTNNA2, DCAF12, DDX43, DDX53, DKKL1, DMRT1, DNAJB8, DPPA2, ELOVL4, EPPIN, FAM133A, FATE1, FBXO39, FMR1NB, FTHL17, GAGE1, GAGE12B, GAGE12C, GAGE12D, GAGE12E, GAGE12F, GAGE12G, GAGE12H, GAGE12I, GAGE12J, GAGE13, GAGE2A, GAGE4, GAGE5, GAGE6, GAGE7, GAGE8, GOLGA6L2, GPAT2, GPATCH2, HEMGN, HORMAD1, HORMAD2, HSPB9, IGF2BP3, IGSF11, IHO1, IL13RA2, KDM5B, KIF20B, KIF2C, KNL1, LDHC, LEMD1, LIPI, LUZP4, LY6K, LYPD6B, MAEL, MAGEA1, MAGEA10, MAGEA11, MAGEA12, MAGEA2, MAGEA2B, MAGEA3, MAGEA4, MAGEA6, MAGEA8, MAGEA9, MAGEA9B, MAGEB1, MAGEB2, MAGEB3, MAGEB4, MAGEB5, MAGEB6, MAGEC1, MAGEC2, MAGEC3, MIA2, MORC1, NLRP4, NOL4, NR6A1, NUF2, NXF2, NXF2B, ODF1, ODF2, ODF4, OIP5, OTOA, PAGE1, PAGE2, PAGE2B, PAGE3, PAGE4, PAGE5, PASD1, PBK, PIWIL1, PIWIL2, PLAC1, POTEA, POTEB, POTEC, POTED, POTEE, POTEG, POTEH, PRAME, PRM1, PRM2, PRSS50, PRSS54, PRSS55, PTPN20, RBM46, REC114, RGS22, RHOXF2, RNF17, ROPN1, SAGE1, SEMG1, SLCO6A1, SPA17, SPACA3, SPAG1, SPAG17, SPAG4, SPAG6, SPAG8, SPAG9, SPANXA1, SPANXA2, SPANXB1, SPANXC, SPANXD, SPANXN1, SPANXN2, SPANXN3, SPANXN4, SPANXN5, SPATA19, SPEF2, SPMAP2, SPO11, SSX1, SSX2, SSX2B, SSX3, SSX4, SSX4B, SSX5, SSX7, SYCE1, SYCP1, TAF7L, TDRD1, TDRD6, TEKT5, TENT5D, TEX101, TEX14, TEX15, TFDP3, TMEFF1, TMEFF2, TMEM108, TMPRSS12, TPPP2, TPTE, TSGA10, TSPY1, TSPY2, TSPY3, TSSK6, TTK, TULP2, XAGE1B, XAGE2, XAGE3, XAGE5, ZNF165
Column: Supplementary_data.xlsx-Supplementary_Data_1A-Supplementary_Data_1A_List_of_255_CT_genes_from_the_CT-database
Caption: Supplemental Material, Supplementary_data - Cancer-Testis Gene Expression in Hepatocellular Carcinoma: Identification of Prognostic Markers and Potential Targets for Immunotherapy  Click here for additional data file

Genes (1989): AANAT, ABCA13, ABCA4, ABCC11, ABCC12, ABHD1, ABRAXAS1, ACAD11, ACOXL, ACP4, ACR, ACRBP, ACRV1, ACSBG2, ACSM1, ACSM4, ACTL7A, ACTL7B, ACTL8, ACTL9, ACTRT1, ACTRT2, ACTRT3, ACVR2B, ADAD1, ADAD2, ADAM18, ADAM2, ADAM20, ADAM29, ADAM30, ADAM32, ADAM7, ADAMTS17, ADAMTS20, ADAMTS6, ADCY10, ADGB, ADIG, ADORA2A, AFG1L, AFG2A, AGBL5, AHRR, AIPL1, AK7, AK8, AK9, AKAP14, AKAP3, AKAP4, AKNAD1, AKR1E2, ALG10, ALG10B, ALK, ALLC, AMELY, AMER1, ANG, ANKAR, ANKRD36B, ANKRD45, ANKRD55, ANKRD7, ANO2, APLF, APOBEC4, AQP5, ARGFX, ARHGAP11A, ARHGAP11B, ARHGAP28, ARHGEF18, ARL13A, ARL17A, ARMC12, ARMC3, ARRDC5, ART5, ARX, ASB14, ASB17, ASB3, ASB9, ASF1B, ASPM, ASXL3, ASZ1, ATAD2, ATAD5, ATG10, ATP1A4, ATP6V0C, ATP6V1E2, ATP8B3, ATXN3L, AUNIP, AURKA, AURKC, AXDND1, AZIN2, B3GNT5, BACH2, BAGE, BAGE3, BAGE4, BAGE5, BANF2, BARHL2, BBS1, BCKDHA, BCL2L14, BEAN1, BEND2, BEND3, BEND4, BFSP1, BHLHE23, BIRC5, BLOC1S3, BLTP2, BMP15, BOLL, BPIFA1, BPIFA2, BPIFA3, BPIFB3, BPIFC, BPY2, BRCA2, BRDT, BRIP1, BRME1, BSPH1, BSX, BTBD18, BTG4, BUB1, BUB1B, C10orf120, C10orf53, C10orf62, C10orf67, C11orf42, C11orf65, C11orf71, C11orf96, C12orf42, C12orf60, C16orf86, C16orf90, C16orf96, C17orf67, C18orf54, C19orf25, C1QL4, C1orf141, C1orf146, C1orf226, C1orf56, C1orf94, C20orf141, C20orf173, C22orf23, C22orf42, C2orf78, C3orf22, C4orf17, C4orf51, C5orf24, C5orf34, C5orf47, C5orf52, C5orf58, C5orf63, C6orf52, C7orf25, C7orf33, C7orf57, C9orf153, C9orf43, C9orf57, C9orf85, CABLES2, CABP2, CABS1, CABYR, CACNA2D4, CAGE1, CALHM4, CALR3, CAPN11, CAPZA3, CATSPER1, CATSPER3, CATSPER4, CATSPERD, CATSPERE, CATSPERG, CATSPERT, CATSPERZ, CBLL2, CBLN1, CBX2, CBY2, CCDC110, CCDC116, CCDC122, CCDC136, CCDC138, CCDC144A, CCDC148, CCDC15, CCDC150, CCDC152, CCDC157, CCDC158, CCDC166, CCDC169, CCDC170, CCDC171, CCDC172, CCDC18, CCDC183, CCDC185, CCDC27, CCDC33, CCDC34, CCDC38, CCDC42, CCDC54, CCDC62, CCDC63, CCDC7, CCDC70, CCDC73, CCDC83, CCDC89, CCER1, CCIN, CCL17, CCL27, CCNA1, CCNB2, CCSER1, CCT6B, CCT8L2, CD101, CD200R1L, CDC20B, CDC25A, CDC25C, CDC45, CDCA2, CDCA5, CDCA8, CDKL3, CDKL4, CDKN3, CDRT15, CDRT4, CDY1, CDY1B, CDY2B, CELA3B, CENPA, CENPE, CENPH, CENPI, CENPK, CENPL, CENPO, CENPP, CENPU, CEP128, CEP152, CEP290, CEP55, CEP57L1, CERS1, CERS3, CETN1, CFAP100, CFAP107, CFAP141, CFAP20DC, CFAP210, CFAP263, CFAP298, CFAP299, CFAP300, CFAP418, CFAP43, CFAP53, CFAP57, CFAP58, CFAP92, CFAP96, CFHR5, CGB1, CGB2, CGB5, CGB8, CHCT1, CHEK1, CHODL, CHRM3, CHRNA5, CHRNA7, CHRNB4, CHURC1, CIB3, CIB4, CILP2, CIMAP1A, CIMAP1C, CIMAP1D, CIMIP2A, CIMIP2C, CIMIP4, CIMIP6, CIP2A, CKAP2L, CKS2, CLDND2, CLEC12B, CLEC4C, CLNK, CLPB, CLPSL1, CLPSL2, CLRN1, CLRN2, CLSPN, CLUL1, CMTM1, CMTM2, CNBD1, CNBD2, CNGA2, CNKSR3, CNOT9, CNTD1, CNTLN, COL10A1, COL20A1, CORO7, COX6B2, COX7B2, COX8C, CPA5, CPXCR1, CRACD, CRB1, CRCP, CRIP1, CRISP1, CRISP2, CRYBA4, CRYGC, CSAG1, CSAG2, CSH1, CSH2, CSHL1, CSMD2, CSMD3, CSN2, CSN3, CSNK1A1L, CST8, CST9, CST9L, CSTL1, CT45A1, CT45A2, CT45A3, CT45A5, CT45A6, CT47A1, CT47A10, CT47A11, CT47A2, CT47A3, CT47A4, CT47A5, CT47A6, CT47A7, CT47A8, CT47A9, CT47B1, CT55, CT83, CTAG1A, CTAG1B, CTAG2, CTAGE1, CTAGE6, CTAGE9, CTCFL, CTNNA2, CXCL11, CXorf58, CXorf66, CYB5R5, CYLC1, CYLC2, CYP11B1, CYP11B2, DAW1, DAZ1, DAZ2, DAZ3, DAZ4, DAZL, DBF4, DBX1, DCAF12, DCAF12L1, DCAF4L1, DCAF4L2, DCAF8L1, DCAF8L2, DCHS2, DCST1, DCX, DDI1, DDIAS, DDX20, DDX25, DDX4, DDX43, DDX47, DDX53, DEFB104A, DEFB105A, DEFB106A, DEFB107A, DEFB110, DEFB112, DEFB114, DEFB118, DEFB119, DEFB121, DEFB123, DEFB125, DEFB126, DEFB127, DEFB128, DEFB129, DEFB130A, DEFB134, DEFB135, DEPDC1, DEPDC1B, DEUP1, DGKH, DIAPH3, DKKL1, DLGAP5, DMBX1, DMC1, DMP1, DMRT1, DMRTB1, DMRTC2, DNAAF1, DNAAF10, DNAAF6, DNAAF8, DNAH10, DNAH11, DNAH14, DNAH17, DNAH2, DNAH5, DNAH7, DNAH8, DNAH9, DNAI4, DNAI7, DNAJB13, DNAJB8, DNAJC24, DNAJC28, DNAJC5B, DNAJC5G, DNALI1, DNASE2B, DND1, DPEP3, DPH6, DPPA2, DPPA3, DPPA4, DPPA5, DRC10, DRC2, DRC5, DRC7, DRD3, DRICH1, DTL, DTWD2, DUSP19, DUSP21, DYDC1, DYNLRB2, DYNLT2, DYRK3, E2F7, EDAR, EDDM3A, EDDM3B, EFCAB11, EFCAB3, EFCAB5, EFCAB6, EGR4, EID3, ELL3, ELOA2, ELOVL4, ELSPBP1, EME1, ENAM, ENDOV, ENTHD1, EPHA6, EPHA8, EPPIN, EQTN, ERCC6L, ERCC8, ERICH6, ERICH6B, ESCO2, ESPNL, ESR2, ESX1, ETFBKMT, ETFRF1, ETV2, EVX2, EXD1, EXO1, EZHIP, F11R, F2RL2, FABP12, FAHD1, FAM133A, FAM170A, FAM170B, FAM181A, FAM186A, FAM186B, FAM187B, FAM194C, FAM209A, FAM217A, FAM221B, FAM228A, FAM229B, FAM24A, FAM47A, FAM47B, FAM47C, FAM78B, FAM81B, FAM90A1, FAM9A, FAM9B, FAM9C, FANCA, FANCD2OS, FANCM, FANK1, FATE1, FBXL13, FBXO10, FBXO15, FBXO24, FBXO39, FBXO43, FBXO47, FBXO5, FBXW10, FER1L6, FEZF1, FGF4, FHAD1, FIMP1, FIRRM, FKBP6, FLACC1, FMC1, FMN1, FMR1NB, FNDC11, FNDC7, FNDC8, FOXB1, FOXD1, FOXE3, FOXN4, FOXO3B, FOXP3, FOXR1, FOXR2, FRMPD1, FSCB, FSCN3, FSHR, FSIP1, FTHL17, FTMT, FUT5, GAB4, GABRG3, GABRR1, GABRR3, GAGE1, GAGE12B, GAGE12C, GAGE12D, GAGE12E, GAGE12F, GAGE12G, GAGE12H, GAGE12I, GAGE12J, GAGE13, GAGE2A, GAGE2E, GAGE4, GAGE5, GAGE6, GAGE7, GAGE8, GALNTL5, GAPDHS, GARIN1A, GARIN1B, GARIN2, GARIN3, GARIN4, GARIN5A, GARIN5B, GARIN6, GAST, GATC, GBX1, GDAP2, GDF5, GDF6, GDF9, GDPD4, GGN, GGTLC2, GINS1, GINS4, GIP, GJA10, GJA8, GK2, GK3, GKAP1, GLIPR1L1, GLIPR1L2, GLT6D1, GMNC, GNAT1, GNAT3, GOLGA6A, GOLGA6B, GOLGA6C, GOLGA6D, GOLGA6L1, GOLGA6L2, GOLGA6L6, GOLGA8G, GOT1L1, GP1BA, GPAT2, GPATCH2, GPHB5, GPHRB, GPR139, GPR31, GPR32, GPR39, GPR55, GPX5, GPX6, GRID2, GRIN3A, GRK4, GRM8, GRXCR1, GSC2, GSG1, GSTA5, GSTCD, GTF2A1L, GTPBP10, GTSE1, GTSF1, GTSF1L, GUCA1A, GUCY2F, H1-1, H1-6, H1-7, H1-8, H2AB1, H2AC1, H2AP, H2BC1, H2BC3, H2BW1, H3-4, H3C12, H4C6, HARBI1, HBZ, HDGFL1, HDIP1, HEATR4, HEATR9, HELB, HEMGN, HENMT1, HERC5, HES3, HHIPL2, HIGD1C, HIPK4, HJURP, HMGA2, HMGB4, HMHB1, HMMR, HNRNPCL1, HNRNPCL2, HORMAD1, HORMAD2, HROB, HS6ST3, HSD17B3, HSF2BP, HSF5, HSFX2, HSFY2, HSPA1L, HSPA4L, HSPB9, HTN1, HTN3, HTR7, HUNK, IBA57, IER3IP1, IFT70A, IGF2BP1, IGF2BP3, IGFLR1, IGLL1, IGSF11, IHO1, IKZF3, IL12RB2, IL13, IL13RA2, IL17F, IL21, IL3, IL31, IL4I1, IL5, IL7, INCA1, INHA, INSL3, INSL6, INSRR, IQCF1, IQCF2, IQCF3, IQCF5, IQCF6, IQCH, IQCJ, IQUB, IRAK1BP1, IRGC, ISY1, ITIH4, ITPRIPL1, IZUMO1, IZUMO2, IZUMO4, KASH5, KCNA10, KCNA3, KCNH5, KCNJ14, KCNK13, KCNMB2, KCNMB3, KCNU1, KCNV2, KCTD19, KDM4D, KDM5B, KIAA0825, KIAA1210, KIAA1328, KIAA1549, KICS2, KIF14, KIF15, KIF18A, KIF20B, KIF24, KIF2B, KIF2C, KIF4A, KIF4B, KIF6, KIF9, KLF17, KLHL10, KLHL11, KLHL35, KLK15, KNL1, KPNA2, KRT25, KRT26, KRT28, KRT33A, KRT33B, KRT35, KRT72, KRT82, KRTAP10-1, KRTAP10-12, KRTAP10-2, KRTAP10-6, KRTAP10-7, KRTAP12-4, KRTAP13-1, KRTAP19-8, KRTAP20-1, KRTAP20-2, KRTAP21-1, KRTAP21-2, KRTAP26-1, KRTAP5-8, KRTAP6-1, KRTAP8-1, KRTAP9-2, L1TD1, L3MBTL4, LALBA, LCA5L, LCE2D, LCE3C, LCOR, LCORL, LDHAL6A, LDHAL6B, LDHC, LELP1, LEMD1, LGALS13, LHX8, LHX9, LIAT1, LIN28A, LIN28B, LIPI, LIPJ, LIPT1, LIPT2, LMX1B, LOXHD1, LRAT, LRFN4, LRGUK, LRIT1, LRP1B, LRRC18, LRRC27, LRRC37A2, LRRC52, LRRC71, LRRC73, LRRC74A, LRRC8D, LRRD1, LRRIQ1, LRRIQ3, LRRIQ4, LRTM3, LRWD1, LSM12, LUZP4, LY6K, LYLDT1, LYPD4, LYPD6B, LYZL1, LYZL2, LYZL4, LYZL6, M1AP, MAEL, MAF, MAGEA1, MAGEA10, MAGEA11, MAGEA12, MAGEA2, MAGEA2B, MAGEA3, MAGEA4, MAGEA6, MAGEA8, MAGEA9, MAGEA9B, MAGEB1, MAGEB10, MAGEB16, MAGEB18, MAGEB2, MAGEB3, MAGEB4, MAGEB5, MAGEB6, MAGEC1, MAGEC2, MAGEC3, MAJIN, MAK, MAP10, MARCHF10, MARCHF11, MBD3, MBD3L1, MBD3L2, MBD3L5, MC3R, MCM10, MCMDC2, MDGA2, MED12L, MED26, MEIG1, MEIOB, MEIOC, METTL21A, MEX3A, MEX3B, MFSD2B, MFSD6L, MGAT4C, MIA2, MINDY4, MIPOL1, MLF1, MMP20, MMS22L, MND1, MNS1, MORC1, MORN3, MOS, MOV10L1, MPL, MRGPRG, MRGPRX4, MROH2B, MROH8, MRPL30, MRPS17, MS4A13, MS4A14, MS4A5, MS4A6E, MSH4, MSTN, MTCL3, MTFR2, MTNAP1, MTNR1B, MYBL2, MYCBPAP, MYH15, MYO16, MYO1H, MYO3A, MYO3B, N4BP2, NAA11, NAALADL2, NACA2, NANOS2, NBPF4, NBPF6, NCAPG2, NCAPH, NCKAP5, NDUFA11, NDUFA2, NDUFA7, NEDD8, NEIL3, NEK10, NEK2, NEMP2, NEUROG1, NEUROG2, NEXMIF, NHEJ1, NKAPD1, NKAPL, NKX2-4, NKX2-8, NLGN1, NLRP10, NLRP11, NLRP4, NLRP5, NLRP7, NLRP8, NLRP9, NMBR, NME8, NME9, NMS, NOBOX, NOL4, NOTUM, NOX5, NOXRED1, NPAP1, NR6A1, NRG1, NRL, NSUN3, NT5C1B, NUF2, NUP210L, NUP62, NUPR2, NUTM1, NUTM2F, NXF2, NXF2B, OAZ3, OBP2B, OCM2, ODAD2, ODF1, ODF2, ODF4, OIP5, OLAH, ONECUT2, OOEP, OOSP2, OPN1LW, OPN5, OPRM1, OR10A4, OR10A7, OR10H5, OR10J1, OR11A1, OR11G2, OR11H4, OR11H6, OR13C3, OR13D1, OR13G1, OR14A16, OR14J1, OR1C1, OR1D2, OR1E1, OR1G1, OR1J2, OR1J4, OR1K1, OR1L3, OR1N1, OR2A4, OR2AK2, OR2C3, OR2D2, OR2F1, OR2F2, OR2G6, OR2H1, OR2J2, OR2J3, OR2K2, OR2V2, OR2W1, OR3A1, OR3A2, OR4A16, OR4D1, OR4D6, OR4E2, OR4K1, OR4M1, OR4M2, OR4N2, OR4N4, OR4Q3, OR51A7, OR51I2, OR51Q1, OR51S1, OR52D1, OR52E2, OR52E4, OR52E6, OR52H1, OR52L1, OR56A1, OR56A3, OR56A5, OR5A1, OR5AC2, OR5B12, OR5B2, OR5B21, OR5C1, OR5H14, OR5H15, OR5H6, OR5M11, OR5M8, OR5V1, OR6A2, OR6B1, OR6B2, OR6C2, OR6F1, OR6V1, OR7D4, OR7E24, OR8A1, OR8B12, OR8B2, OR8B3, OR8D1, OR8G5, OR8S1, OR9Q2, ORC1, ORC6, OTOA, OTOP2, OTP, OTUD7A, OXCT2, PABIR3, PABPC3, PABPC4L, PAGE1, PAGE2, PAGE2B, PAGE3, PAGE4, PAGE5, PAK6, PANX3, PAOX, PAPOLB, PAPPA, PAPPA2, PARPBP, PASD1, PATE2, PATE3, PBK, PCDH15, PCDHA1, PCDHA10, PCDHA13, PCDHA2, PCDHA3, PCDHA4, PCDHA5, PCDHA6, PCDHA7, PCDHA8, PCDHA9, PCDHAC1, PCDHB13, PCDHB2, PCDHB3, PCDHB6, PCDHB9, PCDHGA1, PCDHGA4, PCDHGB1, PCDHGB2, PCP2, PCSK4, PDCL2, PDE11A, PDHA2, PDILT, PDP2, PDZD9, PENK, PFN3, PFN4, PGAM5, PGBD4, PGK2, PHF7, PHOSPHO1, PIAS2, PIH1D2, PIK3R2, PIK3R3, PIWIL1, PIWIL2, PIWIL3, PJVK, PKD1L1, PKD2L2, PKDREJ, PKMYT1, PLA2G2E, PLAAT1, PLAC1, PLAC8L1, PLCZ1, PLD6, PLEKHM3, PLK1, PLK4, PLSCR2, PNLDC1, PNMA5, POLE2, POLQ, POLR2M, POM121L12, POM121L2, POTEA, POTEB, POTEC, POTED, POTEE, POTEF, POTEG, POTEH, POTEM, POU4F1, POU4F2, POU5F2, PP2D1, PPAN, PPEF1, PPEF2, PPM1J, PPP1R2B, PPP1R36, PPP1R42, PPP3R2, PRAME, PRAMEF1, PRAMEF11, PRAMEF12, PRAMEF13, PRAMEF14, PRAMEF2, PRAMEF20, PRAMEF4, PRAMEF5, PRAMEF6, PRAMEF9, PRAP1, PRDM13, PRDM14, PRDM7, PRDM9, PRH1, PRKACG, PRKG2, PRM1, PRM2, PRM3, PRND, PROCA1, PRORP, PRPH2, PRPS1L1, PRR11, PRR19, PRR20A, PRR20B, PRR20C, PRR20D, PRR22, PRR23A, PRR23B, PRR23C, PRR27, PRR30, PRSS21, PRSS37, PRSS38, PRSS41, PRSS50, PRSS54, PRSS55, PRSS58, PRY2, PSG11, PSG3, PSG8, PSKH2, PSMA2, PSMA8, PSMB11, PSORS1C1, PTF1A, PTGR2, PTH2, PTPN20, PTPRQ, PTRH1, PTTG1, PURG, PXT1, QRICH2, R3HDML, RAB41, RABGEF1, RAD21L1, RAD51, RAD51AP1, RAD51AP2, RAD51B, RAD54B, RAD54L, RAD9B, RAG1, RAG2, RANBP17, RAPGEF6, RBL1, RBM12B, RBM34, RBM4, RBM44, RBM46, RBM7, RBMXL2, RBMXL3, RBMY1A1, RBMY1B, RBMY1E, RBMY1F, RBMY1J, RBPJL, REC114, REDIC1, RFESD, RFPL4B, RFX6, RFX8, RGPD3, RGPD4, RGR, RGS22, RGSL1, RHOXF1, RHOXF2, RHOXF2B, RIBC1, RIBC2, RIIAD1, RIMBP3, RIMBP3C, RNASE11, RNASE12, RNASE13, RNASE8, RNF113B, RNF133, RNF148, RNF151, RNF169, RNF17, RNF183, RNF32, ROPN1, ROPN1B, ROPN1L, RPA4, RPGRIP1, RPL10L, RPL39L, RPP14, RPP38, RSPH10B2, RSPH6A, RTEL1, RTL9, RTP2, RUMY1, S100A7A, SAC3D1, SACK1F, SAG, SAGE1, SAMD15, SAMD3, SAMD7, SARS2, SAXO1, SAXO4, SAXO5, SCAI, SCAND3, SCGB1D1, SCML2, SCN10A, SCP2D1, SDHAF2, SDK2, SEC16B, SEL1L2, SEMG1, SENP8, SEPTIN12, SEPTIN14, SEPTIN4, SERINC4, SGO1, SGO2, SH2D7, SHCBP1L, SHOC1, SIAH1, SIGLEC5, SIGLECL1, SIM1, SIRPD, SIX6, SKA1, SKA3, SKIDA1, SLC10A7, SLC16A7, SLC1A6, SLC22A14, SLC22A16, SLC24A4, SLC24A5, SLC25A2, SLC25A31, SLC25A52, SLC26A8, SLC2A14, SLC30A3, SLC35A1, SLC35D4, SLC36A3, SLC38A9, SLC44A5, SLC45A2, SLC4A5, SLC52A3, SLC60A2, SLC6A16, SLC6A2, SLC6A5, SLC9B1, SLC9C1, SLC9C2, SLCO4C1, SLCO6A1, SLFNL1, SLIT1, SLX4IP, SMC1B, SMCP, SMIM21, SNN, SOFU1, SOHLH1, SOHLH2, SOX1, SOX3, SOX30, SOX6, SPA17, SPACA1, SPACA3, SPACA4, SPACA5, SPACA7, SPACA9, SPACDR, SPAG1, SPAG11A, SPAG11B, SPAG17, SPAG4, SPAG6, SPAG8, SPAG9, SPAM1, SPANXA1, SPANXA2, SPANXB1, SPANXC, SPANXD, SPANXN1, SPANXN2, SPANXN3, SPANXN4, SPANXN5, SPATA12, SPATA16, SPATA17, SPATA19, SPATA21, SPATA22, SPATA24, SPATA3, SPATA31A3, SPATA31A5, SPATA31A6, SPATA31C1, SPATA31D1, SPATA31D3, SPATA31D4, SPATA31E1, SPATA31F1, SPATA31G1, SPATA31H1, SPATA32, SPATA33, SPATA4, SPATA45, SPATA46, SPATA9, SPATC1, SPATS1, SPC25, SPDYA, SPDYE1, SPDYE3, SPDYE4, SPEF2, SPEM1, SPEM2, SPINK2, SPINT3, SPINT4, SPMAP2, SPMIP10, SPMIP4, SPMIP5, SPMIP7, SPMIP9, SPO11, SPPL2C, SPRN, SPRR4, SPTA1, SPZ1, SRSF12, SSMEM1, SSX1, SSX2, SSX2B, SSX2IP, SSX3, SSX4, SSX4B, SSX5, SSX7, STAG3, STARD6, STEAP1B, STIL, STK31, STKLD1, STPG3, STPG4, STXBP4, SULT6B1, SUN3, SUN5, SUV39H2, SVOPL, SYCE1, SYCE1L, SYCE2, SYCE3, SYCN, SYCP1, SYCP2, SYCP2L, SYCP3, SYN3, SYNGR4, SYT10, SYT14, TAAR2, TACC3, TAF1A, TAF1L, TAF4B, TAF7L, TAFA3, TAS2R1, TATDN2, TBATA, TBC1D21, TBC1D26, TBC1D28, TBC1D7, TBL2, TCEAL1, TCHHL1, TCL1B, TCP10L, TCP11, TDRD1, TDRD10, TDRD12, TDRD5, TDRD6, TECTA, TEDC2, TEKT3, TEKT4, TEKT5, TEKTL1, TENT5D, TERB1, TERB2, TESMIN, TET1, TEX101, TEX11, TEX12, TEX13A, TEX13B, TEX14, TEX15, TEX19, TEX26, TEX28, TEX29, TEX30, TEX35, TEX36, TEX38, TEX44, TEX47, TEX55, TFDP3, TGIF2LX, TGIF2LY, TGM7, TICRR, TIGD7, TIMD4, TIPIN, TIRAP, TKTL1, TKTL2, TLCD3B, TMCO2, TMCO5A, TMED7, TMEFF1, TMEFF2, TMEM108, TMEM140, TMEM202, TMEM217, TMEM225, TMEM232, TMEM247, TMEM270, TMEM31, TMEM89, TMEM95, TMPPE, TMPRSS11F, TMPRSS12, TMPRSS7, TMPRSS9, TNFSF11, TNFSF4, TNP1, TNP2, TOMM20L, TOP2A, TOPAZ1, TP53TG3B, TPD52L3, TPPP2, TPRX1, TPTE, TPTE2, TPX2, TRAPPC5, TRAPPC9, TRDMT1, TRIM16, TRIM17, TRIM36, TRIM42, TRIM43, TRIM48, TRIM49, TRIM51, TRIM59, TRIM60, TRIM71, TRIML1, TRIML2, TRIP13, TRIQK, TRMT10A, TROAP, TRPM1, TRPM3, TRPV1, TSACC, TSBP1, TSGA10, TSGA10IP, TSKS, TSPAN16, TSPY1, TSPY2, TSPY3, TSPY4, TSPYL6, TSSK1B, TSSK2, TSSK3, TSSK6, TTC16, TTC21A, TTC23L, TTC29, TTK, TTLL10, TTLL13, TTLL2, TTLL6, TTLL8, TTLL9, TUBA3C, TUBA3D, TUBA3E, TULP2, TVP23C, TXNDC2, TXNDC8, UBE2S, UBE2U, UBE2V1, UBE3D, UBL4B, UBQLN3, UBQLNL, UCN2, UMODL1, UQCR11, USH2A, USP26, USP29, USP37, USP49, USP50, USP51, UTF1, VAMP2, VASH2, VCX, VCX2, VCX3A, VCX3B, VCY, VKORC1, VN1R4, VN1R5, VPREB1, VPS33A, VRTN, WBP2NL, WDHD1, WDPCP, WDR49, WDR62, WDR64, WDR87, WDR88, WDR89, WDR93, WFDC10A, WFDC11, WFDC3, WFDC6, WFDC9, WNK3, WNT7A, XAGE1B, XAGE2, XAGE3, XAGE5, XKR3, XKR9, XRCC2, YBX2, YPEL1, ZAN, ZAR1, ZAR1L, ZBTB20, ZBTB3, ZBTB32, ZBTB37, ZBTB8A, ZC2HC1B, ZC2HC1C, ZC3H11D, ZCCHC13, ZCWPW1, ZDHHC15, ZDHHC19, ZFAND4, ZFP37, ZFP42, ZFP69, ZIC5, ZIM3, ZKSCAN2, ZKSCAN3, ZMYND10, ZMYND12, ZMYND15, ZNF112, ZNF124, ZNF165, ZNF169, ZNF19, ZNF2, ZNF208, ZNF214, ZNF215, ZNF221, ZNF223, ZNF225, ZNF227, ZNF229, ZNF23, ZNF230, ZNF233, ZNF257, ZNF264, ZNF268, ZNF280B, ZNF280C, ZNF284, ZNF286A, ZNF311, ZNF324B, ZNF358, ZNF367, ZNF391, ZNF395, ZNF407, ZNF410, ZNF425, ZNF43, ZNF430, ZNF460, ZNF469, ZNF479, ZNF483, ZNF485, ZNF490, ZNF492, ZNF501, ZNF525, ZNF527, ZNF541, ZNF543, ZNF546, ZNF548, ZNF555, ZNF557, ZNF559, ZNF560, ZNF564, ZNF565, ZNF568, ZNF570, ZNF571, ZNF572, ZNF573, ZNF578, ZNF583, ZNF587, ZNF597, ZNF607, ZNF610, ZNF611, ZNF619, ZNF620, ZNF624, ZNF626, ZNF646, ZNF660, ZNF668, ZNF669, ZNF670, ZNF675, ZNF676, ZNF677, ZNF678, ZNF679, ZNF681, ZNF683, ZNF696, ZNF70, ZNF701, ZNF705A, ZNF705D, ZNF709, ZNF713, ZNF714, ZNF716, ZNF717, ZNF718, ZNF735, ZNF749, ZNF763, ZNF765, ZNF774, ZNF776, ZNF778, ZNF782, ZNF790, ZNF799, ZNF805, ZNF81, ZNF813, ZNF845, ZNF85, ZNF879, ZNF93, ZNF98, ZNG1A, ZNG1F, ZNRF4, ZPBP, ZPBP2, ZRANB3, ZSCAN20, ZSCAN23, ZSCAN5A, ZSCAN5B, ZSWIM2, ZXDA, ZYG11A
Column: Supplementary_data.xlsx-Supplementary_Data_2-Supplementary_Data_2_List_of_2121_CT_genes_from_four_combined_database

Paper: PMC7453447 (part 1 of 2)
